Paper: PMC11699800
Source: Rummagene, which extracts columns of genes from supplementary tables. Genes are given as human symbols even where the study used another organism, and not in the table's order.

Column: main.nxml-Table_1-Formulation; main.nxml-Table_2-Formulation; main.nxml-Table_3-Formulations
Genes (10): ATP5PF, F10, F11, F12, F2, F3, F5, F7, F8, F9
